Source: Rummagene, which extracts columns of genes from supplementary tables. Genes are given as human symbols even where the study used another organism, and not in the table's order.

Genes (613): RNF114, ZNF106, GLIS2, LMF2, PTBP1, SNAPC3, DPH7, DAZAP2, KNL1, IWS1, DDX24, CBFA2T2, SF3B3, PRKAA2, PHGDH, FIGNL1, EIF3F, MCM3AP, THAP11, MTA1, HMCES, TAF6, PSME3, MYD88, ADAT1, NOM1, YLPM1, PEPD, TPD52L2, BRCA2, HLTF, XRN2, TIGD5, EMSY, TELO2, ZNF746, TSSC4, NAB1, AKT1, GSR, CHD3, NCOA1, TNS3, NSUN5, RPS8, ZNF451, CHD4, ALX1, SPART, RPS5, FN3KRP, NFIA, PSMD9, NUP35, HECTD4, ACLY, GTF2I, PLSCR1, BCL9L, ANKRD40, POLI, RPL14, HNRNPA1, KDM3B, RNH1, AHR, CPSF2, OGA, PTGES, ZNF326, HDAC1, FAM120A, EIF3D, ATN1, ARNT2, PELP1, NOL3, FOXP1, WDCP, CEBPB, HCFC1, RAVER2, STUB1, OTX1, DUSP11, SGPP1, PTGES3, CTTN, PRDX1, MAML2, TSEN15, INA, PNPLA6, BAZ2B, BPNT1, GSE1, TAF6L, PROSER1, FOXJ2, GAPDH, PDCD7, HNRNPL, USP28, ABHD12, NCOA2, ADAR, PARP14, LRRC41, NME1, ACAA1, KAT8, ARNT, GHDC, EIF5A, GALT, TDRD3, CENPF, LAS1L, ZC3H11A, G6PD, RBM41, AHDC1, NOL6, DHX40, ACOT2, HROB, GABPB1, UCKL1, ZNF507, ZNF281, SMNDC1, STX17, ZFAND2B, TRAFD1, PKD2, GPRIN3, BLM, KHSRP, SON, MATR3, UIMC1, FIGN, MAMLD1, MED14, EIF5A2, MAP2K3, CARM1, NUP160, EXOSC9, DNAJC16, ZMYM3, CPLX2, ALDH1A1, PSMB3, MTCL1, PITX2, UBA2, XYLB, PGLS, NSUN2, PATJ, ZNF639, PHC3, RPL18, RPL11, DNTTIP1, SPCS2, HSPB8, AHCTF1, KRCC1, RPS4X, COX17, TRIML2, PYCR3, FUBP3, NCOR2, ZNRD2, NEK9, NUP107, SKI, ZNF839, DPF1, HNRNPLL, UBASH3B, AZI2, MAML1, PREB, BANF1, TAF4, DCAF7, RAI1, MCM3, RBM4, SMARCC2, DDX20, DTX2, ANKRD52, SALL2, CEBPA, TMPO, RBM20, MLLT6, STRAP, LIG3, SOX2, PGD, MICAL1, EIF6, UPP1, ZC3H3, CHD9, SMURF2, TASOR, CHERP, POLK, NLRP2, CEPT1, WDR6, NUP62, ZCCHC8, POM121, BICRA, PRR3, SUPT5H, APBB1, CNOT2, SPATS2L, VEZF1, FBL, PIGB, PM20D2, CFL1, WRNIP1, ZGPAT, TSEN2, AKAP10, CLP1, SNW1, DTX3L, NCOA6, NUDT16L1, NACC1, TSN, ACOT1, CRTC2, GATAD2B, RHBDD2, ESRRA, CRKL, PARP12, DHX36, THUMPD3, OTUD5, TRIP6, HDAC4, SNRPD2, HEXIM1, AMMECR1, TINF2, NFIX, SIRT1, SAFB2, SDE2, HNRNPH3, SMARCAL1, PAXX, OBI1, WAC, YAP1, ALDH7A1, SHARPIN, EIF5AL1, KRT86, IRAK2, HIPK1, USP34, N4BP2, FLNA, RMI1, GTF3C1, TENT2, CACUL1, MEIOC, ACD, SQSTM1, HNRNPH1, EOMES, AKT2, ZNF148, TRMT112, RPRD2, C5orf24, WWTR1, CTDP1, PCYT1A, KRT83, LPP, SIM2, OGFR, DCAF5, NCOR1, DOT1L, NFIC, LDB1, UPF3B, TCF20, PCBP1, GPATCH1, CSTB, CSTF2, VIM, AR, FOSL1, BAHCC1, HNRNPF, BOD1L1, CIP2A, ARMC5, ANKRD54, SNTB2, RPL10, KIAA1958, CPTP, FTO, KHNYN, U2SURP, RAD54L2, MTUS1, ADRM1, NR3C1, PHAX, SOX9, PRPF40A, MEF2D, XRCC3, RBM33, MRNIP, HOXC4, RPL18A, RBBP7, TMOD3, NRIP1, TANK, SART1, SLC75A1, CCDC97, MLXIP, AFG2B, NBDY, BAG4, BCORL1, RAD54B, PLIN3, GRN, ZNF318, IRF2BPL, PRR12, RNF169, CCDC9, PPP1R11, ZBTB2, C1orf35, ACCS, RPL10L, TIPRL, RBM5, RTF1, TRIM33, RPS2, PLAGL2, MED4, MCMBP, NUMA1, DDX5, ZFHX3, CISD2, PLEKHG4, TRIP13, MED25, DUS3L, SMARCC1, JMJD1C, SUGP2, UBOX5, ZBTB20, DDX17, TXNRD2, TET2, BOLA2, MED15, AKR1C3, NFYC, EDC4, ERMP1, UBN2, USP54, USP15, SCRIB, TNK2, PITX1, PARP8, INTS5, ZC3HAV1, NEDD1, PABIR2, NONO, DSTN, MED10, NFKBIB, RBM6, POGZ, NOP16, KIF23, PCBP3, NASP, PML, HNRNPK, AKAP8L, HOXA3, LMNA, NFU1, LPIN1, XPO1, ATG9A, NUP153, MED13, GPKOW, GNL3L, LIN9, BANP, COP1, ANXA2, CNN2, CDK11A, POM121C, ENTR1, RUNX1, RBM4B, EP300, NFATC2IP, RPAP1, PIK3C2A, KMT2D, HAUS6, KMT2C, NME2, FOXO1, RBM27, BRD7, GLIS3, RNF166, DPH1, CIC, LDB2, BMAL1, TRAF3IP2, KRT80, MYO15B, POF1B, PPM1G, RBM14, RXRB, HNRNPA2B1, NECAP1, EIF3A, GIT1, IRF2BP1, ARID1A, CLK3, ATP2A2, WT1, CNOT12, UBR5, ESS2, PURB, NIPBL, ILKAP, STRN4, RNF111, POLA1, ATP13A1, HAUS2, MTCL2, BRAT1, HNRNPM, NUDCD1, SMARCA2, FOXP4, CSNK2A2, KLF5, ZNF609, PSME3IP1, CREBBP, HNRNPH2, DVL3, ACTR5, TXNRD1, PLPP6, AKAP8, ERBIN, TCF12, FAM222B, NKRF, PARN, N4BP1, TLK2, TAF15, CMTR1, KDM2A, PIAS1, DYRK1A, CSTF2T, PIAS2, MED1, BRCC3, TRMT1, SPAG7, CEP85, HPRT1, PCBP2, MED29, RTN3, RPS11, POLR1D, FOXK1, AKR1B15, CTNND1, LIN37, SMARCB1, XIAP, RPS16, AURKA, IMPDH2, PARP4, MTA2, AKR1C2, CHMP5, C9orf78, NCOA3, UCHL1, PRMT2IP, SEC13, RRS1, TXN, EIF4EBP1, KRT81, MITF, FOXM1, TIPARP, CENPB, JPT2, HUWE1, ARPIN, FAM168B, GTF3C2, ATOX1, GRB2, ATP6V1A, ILRUN, DNAJA1, NAB2, QSER1, SYMPK, ARL6IP4, GNB1L, ZNF48, ICE1, DOHH, RAVER1, NRBF2, PKM, PRKAA1, NUP98, NCAPD2, MGST1, SENP6, AKT3, CHD8, AHCY, BUB3, RBM48, CDR2, BCOR, DISC1, DDX51, MASTL, HNRNPA0, TNRC18, PRDM4, AKR1B10, BOD1, SUGT1, AIP, E2F4, AKR1C4, PIAS3, ZMIZ2, CDK11B, DAZAP1, GRB7, MTA3, HDGF, BCL9, TRIM47, GARRE1, PTPA, VPS18, MIDEAS, DIDO1, AKR1C1, LIMD1, TARDBP, PRAF2
Column: pnas.2309047120.sd02.xlsx-DMSO_vs_RBN-2397-Dataset_S2_related_to_Fig_S1D_and_Fig_S1G-H_Count_of_PSMs
Caption: Dataset S02 (XLSX)  Click here for additional data file

Genes (326): SERBP1, AHDC1, ABRAXAS2, PML, DYNLT3, YY1, SCRIB, DDX42, PARP1, DDX39A, PHIP, CHD4, BCL9L, NUP98, BMS1, FOXP1, DTX2, GPATCH11, RFWD3, KHNYN, PRKDC, HELZ2, FBXL15, PDCD6IP, C1orf35, NSUN2, SSRP1, NFKB1, CBX3, CKAP2, THUMPD3, JMJD1C, CNOT12, CAPZB, ATP13A1, EIF4ENIF1, CDA, SORD, JPT1, NUBP1, NONO, CSTB, NIPBL, GAPDH, ANKRD13A, SND1, ANKRD54, SRSF2, HNRNPA2B1, USP28, PGAM1, RSBN1L, BRD8, RRP1B, SENP3, RPA1, TBL3, ZNF462, RRP9, ZNRD2, TRIP6, XRCC1, MTOR, HNRNPU, DLG3, FOSL1, UGDH, PAK6, RAI1, RIOX1, MTCL1, SON, OSBPL9, DSP, PAXX, GIGYF2, CPSF6, MSRA, MASTL, PRCC, IRS1, TOP2A, TNRC6A, RPL8, PARP8, PARP4, AIP, HMGN1, LDLR, COX17, DVL2, MCM10, CLTC, PARP12, PPM1G, TAPBPL, VIM, ITGB1, CTTN, HNRNPA1, PTGES3, ARID1A, PRRC2B, PDIA3, EDC4, PARP14, RFC1, RPL34, PRMT2IP, FUBP3, HUWE1, EEF1A1, PHAX, NOLC1, PURB, CRTC2, TPR, SNW1, DNMT1, RAVER1, USP15, NCOR2, IFIT1, NOP2, BOD1L1, EEF2, NSRP1, CTNND1, ATOX1, CRKL, PNPLA6, HMGB3, ZMIZ2, GFPT1, PCBP2, KLHL11, OCIAD2, RPS3A, RUNX1, H4C1, AHCY, ANXA1, MSH3, ESYT1, PSAP, TOMM70, DDX24, H2BC14, HNRNPF, RHBDD2, SF3B1, ANXA11, CSTF2T, TUBA4A, DDX3X, WDHD1, HSP90AA1, LMNA, TDP1, TRIP13, SRRM2, NCOA2, SIRT1, N4BP1, INF2, FBXO30, MKRN2, R3HDM1, TES, PRPF4, LSM14A, XPO1, XAF1, SPATS2L, NSFL1C, BAG3, ATXN2L, USP36, CAMSAP3, PKM, RPL13, WDR43, XRCC5, TRIM28, FLNA, GTF2I, ACBD3, HINT1, APPL1, TP53, SNRNP40, CRIP2, KIFBP, H1-2, CEBPB, RRS1, PARG, MBD1, PABPN1, HMGB1, YWHAZ, ZC3H8, H3-3A, RPL4, HDGF, ASCC3, MITF, FAM222B, LGALS1, DSTN, DTX3L, FARSA, ARPIN, ZC3HAV1, ZNF114, SIRT6, MIDEAS, MKRN1, SACK1H, MAVS, MTMR1, TRIM33, GRHL2, CFL1, COG7, RIPK2, UHRF1, NIBAN2, TNS3, DHX15, MSH6, FAM120A, PKD2, LIG3, ERO1A, DCP1B, HMGA1, IRF2BP2, PNN, PATJ, MAMLD1, EIF3G, NCOR1, NASP, PNP, ENO1, HMGN2, CHD1L, TMSB4X, SPTY2D1, MYH9, RTN3, HELLS, CHD9, RNF114, COMT, SMARCE1, CDC42EP1, HDGFL2, RPL32, RRBP1, TRAFD1, ZNF611, TNPO3, RPN1, NPM1, ESF1, BAZ1B, TXNDC17, GSTP1, GALE, XIAP, SGPP1, HMOX2, DIMT1, HSD17B4, DHX36, SEC23IP, TRIM47, SDE2, POLR1D, HSPA8, TOP1, SKIC2, ATG9A, NEK9, FASN, CHAMP1, SNRPD2, UBQLN4, PCBP1, NOL3, PLS3, ACIN1, HMGN3, OGFR, IMPDH2, REPIN1, SQSTM1, CELF1, NUP153, CAMSAP2, LGALS3, UPP1, BAIAP2L1, MAML1, GALNT3, NFIC, HNRNPA0, HMGB2, PCMT1, HNRNPH1, GART, SIRAL1, ZNF598, POP1, NOP56, TPI1, PARP9, LENG9, HDAC1, NES, AKAP8, GCLM, CEPT1, AMOTL2
Column: pnas.2309047120.sd01.xlsx-DMSO_vs_RBN-2397-Unnamed_1
Caption: Dataset S01 (XLSX)  Click here for additional data file

Paper: PMC10710093
